Gene lists read by software from the paper's tables and supplementary files (Rummagene). Names were converted to human gene symbols, whatever the organism studied; row order is not kept.

Genes (30): APAF1 MDM2 THBS1 FGF1 VEGFA BAX PCDH19 BIRC5 ICAM1 FGF2 CDH1 CDKN2A ERBB2 CDKN1B ESR1 TYMP CRP EGFR MMP2 STAT3 CDKN1A BCL2 IL6 MMP9 KDR AR PLAU NFKBIA MMP7 CASP3
Column: Table_1.xlsx-S2_Report_gene-gene_symbol
Caption: of 22 types of immune cell in each sample in the TCGA-BLCA cohort ( **Table S6**)  The immune cells infiltration level  Click here for additional data file

Genes (586): ZNF488 POLR2C PLEKHM1 GRIN2D TRIM56 TSPYL4 BRF2 AVPR1B DNAL1 KRT82 SIGLEC5 KRTAP9-4 NT5DC1 CNOT1 KCNJ11 MRAP OLIG3 INTS12 SPARC TBXAS1 SIRPB2 PTPN13 TMCO5A GAL3ST4 XRCC5 B3GALNT2 CUL4A RENBP RNF214 FAM151A CCL2 ZSCAN1 RASGEF1B RCOR1 ZSWIM4 HK3 CCDC88C LRTOMT AGPAT5 HMCN1 AHCYL2 LYVE1 RDH13 VCAN TANC2 UBXN2A SNRNP25 SLC41A2 HS3ST4 PDZD9 GRIPAP1 NOL8 KLF1 CFAP69 NAAA ZBTB26 ZBED8L HPS4 TULP4 MAFB RAB42 NMT2 HEBP2 HINT2 HSF2 TLL2 VASH1 KLHDC10 P4HA3 MICOS10 SPMIP3 PKIG TCL1B PATL2 LAMP5 SNRPB2 RPRD1A PSMA3 EFNB1 TBC1D2B SPATA4 HNRNPA3 DPY19L3 ZNF75D GNB1L RNF20 HSD17B4 CCDC150 TAF15 ALKBH5 ZNF502 CD300A ECM2 BMS1 RTKN2 POLR3K ARL15 PIK3C2G ANK2 FAM24A NTSR1 LMX1A PKN3 KPNA6 GGA2 ZNF141 ZNF337 DOCK2 CLEC4G ZNF521 SLC5A7 RANGRF FKBP14 U2AF2 DOK4 ZNF500 KRT79 COL1A2 MS4A3 NBDY AP5M1 SMCO1 PDE8B CLEC4D SOX30 EVX1 FAM111B IP6K2 APPBP2 CCDC25 NEMF DGKI RPL7 NEK10 SPATA6 FZD3 COL5A1 RAF1 GABRG2 C3orf52 PCDHGA9 TRIM46 PTPRO RBM7 TAS2R13 LINGO3 RPS29 COPRS LUZP1 DUSP14 PSG11 CCDC146 ZSCAN23 ARHGEF16 MOB4 PPDPF RTRAF DDX49 CLMN ENTR1 ANKRD27 ARSA RNPEP TNFSF13 SPINK7 EXOC5 ECHDC2 RHOH TMEM150B RMI2 VAMP2 HTRA4 TMEM86A NRROS SHROOM4 CSF2 ZNF41 CIB1 RECQL IBA57 ADGRF3 FSIP1 ESYT3 ARHGEF4 DND1 CALML3 MYBPC2 EIF3F FBXW9 FLT3 XRN2 ZNF224 APOC1 CYGB ZCCHC2 SIAH1 LYPD5 FCHSD1 CTSK NDUFA5 AP1S2 INTS10 RGS5 TAX1BP1 CD180 MS4A7 BLTP2 LRRC17 CYP2C19 ERGIC1 DEFB129 C3AR1 SLC71A1 RASGRP1 TOR4A SLC25A14 CTSZ ANKRD34C RTP3 CFAP276 KIF1B COL5A2 KLK13 CEP170B TXNDC15 SPEF2 ZNF133 FGL2 PTCD3 GABPB2 TDRD10 RAMP2 ESF1 ADGRE2 RABGAP1 IFT172 EGR1 CLPB EYA1 FUT6 TRIM51 NPB RAB2B FCN1 CHRM3 TOX TARBP1 GALNT6 CYP4F11 CBLL2 BCL2L2 SLC38A12 SCUBE2 ZDHHC24 ALMS1 PRM2 RNASEH1 TGM4 MAP4K2 GTF2E1 SCGB1D1 PEX1 IQGAP2 PLEKHA1 ICAM3 CNP ZNF404 SELE FGFR1OP2 MSRB3 ADAMTS4 ZP4 CA5B MMP24 DLG2 ZRANB3 MAS1 KRTAP10-11 TAS2R8 SH2D1B GUCY2D OLIG2 CRB2 ECHDC1 AHSG FXYD6 ZC3H11D SLC22A16 KRTAP11-1 FAM120C PNN HECW2 EIF3A GCM2 RASGRP4 TLR9 CYLC1 ARSI ACR IGHMBP2 ASZ1 C22orf15 PAEP COL1A1 CNBD1 AMELY LRRC25 RHBDD3 MAP1B LOC730098 SLC4A1 NRSN1 PDLIM3 PHF21B HYCC2 TEX13B HOXA3 SPMIP5 BACH1 CHST10 HYLS1 SNRNP200 CHD6 MRPL15 PARVG SLC35G2 SLC4A11 BDKRB1 PUM1 TMEM163 RAD21 MZB1 OLFML2B CHD5 VPS45 RIMS3 MAP4K5 ABHD3 SLC22A24 HOXA7 ARL11 SEMA6C ZNF813 HOXD4 FABP1 DNAJC3 SCRG1 PLA2G5 ZNF575 RGS16 SIGLEC9 TNFSF9 CHST6 MCEMP1 TNS1 GNAO1 SLN PRKCA TUT4 CES4A TAMALIN MARCO USP44 SHPRH NOX3 CLIC6 SCARA3 CTNNBIP1 PLD4 CD209 DCHS2 LSMEM1 POFUT1 EXOSC7 KIAA1755 ZMYM4 CLRN3 SYCE3 BBS2 IRGM MAP10 GRHL2 CARTPT DDX46 METTL3 GAS2L3 MESP1 MIOS DOC2B SOWAHC CEP68 NXPH1 STAB2 SORBS1 DZANK1 TMEM255B PLIN1 TASP1 NEXN TMEM141 PABPN1 SCD5 FAM186A ETFA CUL3 DUSP28 ADGRE1 DNAJC27 RXFP3 COX19 LHFPL5 SRR VPS13D HPGDS RHBDL2 HSPA1L ENTPD6 SLCO1C1 VIM WDR47 WDR64 WNT6 PDCD5 RNF152 VIRMA SLC6A4 LIAT1 CYP2F1 N4BP3 NAA30 NCKAP5L MED12L WIPF3 ZNF251 SLC60A1 AACS ZNF345 FOS ZKSCAN1 AFP PITPNC1 CIITA PC MYRIP ADAM12 SLC5A4 CCDC112 CHST1 PIGU NBPF1 KIAA1143 AIF1 TTC19 TREM2 GLYCTK ITGBL1 C1orf116 REPIN1 ZNF827 GLIPR1L1 FLVCR2 LPO GRB10 PCGF5 ZNF229 FNDC10 SGO1 ESX1 DCSTAMP KIAA2013 LARS2 TRAPPC6A THY1 MTHFD2L BTBD3 TMEM168 RCC2 SIGLECL1 LPL SLC37A3 PEA15 XPNPEP2 TAF2 ZNF81 UBALD1 UNC79 TSSK2 TSPAN14 CST6 GGACT COX17 GADD45B LBP CCM2L OR5J2 GEM ZNF160 HACD4 TPM2 NR1I3 REPS1 MAP7 TMEM230 TERB2 MRPS34 BTNL8 TM2D1 B3GNT2 HYPK POSTN TBC1D21 NDRG3 DLG3 KCNS1 TIAM2 NRG3 BLNK ZNF611 NRDC CIDEA COL10A1 PHF10 ALG10 LPA TECR ATP6V1B1 GLT8D2 PACSIN1 AP1M2 TACC1 CDKN2C RGMB ZXDB ZZZ3 UPP1 CLDN3 HECTD2 EGR2 ABHD2 H3C11 E2F4 THBS4 SNAI1 GRM3 KAZN LUC7L3 SHISA3 URI1 NUDT11 LHX8 LAD1 BLVRA ADGRG3 FEV ITGAD DYRK3 SOX15 CD300LF COL25A1 ANKRD24 DEFB132 TMEM102 MED23 WASL CPNE7 ATP6V0D2 TLL1 CD83 MLX SHANK1 SLC7A14 PRRC1 NBPF3 NKAIN3 B3GLCT GPBP1L1 APOE ZNF75A KDM4C GALR3 IL22RA1 ENY2 TOPORS EFNB2 RBMS3 HECW1
Column: Table_1.xlsx-S4_Kaplan-Meier_result-E-MTAB-1803
Caption: of 22 types of immune cell in each sample in the TCGA-BLCA cohort ( **Table S6**)  The immune cells infiltration level  Click here for additional data file

Genes (807): STX19 WNK3 SAPCD2 ARHGAP45 ADRA2A EDN1 RAD54L ALDH3B1 HOXD4 PSD2 ZNF189 EYA3 DMBX1 IFNL2 ALDH1L1 CYP2U1 PRRT2 DNAJC15 SMN1 CLN5 TREML2 RGS12 GALNT11 EXOC3L4 ETNK2 DHCR24 A2ML1 ZNF510 PRELID1 PAQR4 BORCS5 DNAJC1 HDHD3 IFNL1 MYBPH ACP3 PIGL CTPS2 LARS2 SLC11A1 MPRIP SERPINE2 PI15 MOB3A MEDAG IL23A ELOVL4 PRDM11 PIR POLR2A MSX2 CDC37L1 CIP2A MBOAT1 KIF23 IGFBP7 PPP1R9B CC2D1A ZNF764 AMY2A RTP2 H2BC12 CXCL8 BUB1 TCEAL8 AZU1 SLC2A9 KSR1 ZNF552 TM6SF2 ARHGEF6 ATAD5 FOSL1 COX10 PURA SMAP1 H3C10 ZRANB1 MCC IGFBP2 POLQ PPIA SLAIN1 KIZ PAQR8 FAAH2 TMEM25 ITPKA H2BW2 SLC25A6 PCNX2 MTCL2 DCP1A AADAC MREG HOXB3 FAM117B NAALADL2 CNTN3 MAPK11 CD274 STK32A RCOR3 WDR83OS CDH19 CRTAC1 LZTS1 UBQLN2 SNAP25 NBPF6 TMC4 PRPF40B NACA2 PITPNA LILRA1 PPP1CB COL5A3 CCDC62 LY96 DSCC1 AQP4 KCNIP3 GSDME FREM1 GPR19 CASP1 H2AC8 NFIA CBX2 ACTR8 MAP4 ORC1 PDLIM1 SNCAIP PPP2R2B KLHL6 ENG SCNN1D CNIH2 SPINK1 MC5R CAPNS2 IL4R HADH NOL6 BSG TESK1 PHOSPHO1 CCNB2 MRPL23 HIVEP2 BLOC1S4 SFRP1 C1QL1 BTBD3 PIGO S100A8 ORM2 DSG1 SARM1 PTHLH FMNL1 HTR7 CTHRC1 CLEC12B FBP1 ARHGAP26 BCL2L10 DNAJC4 DNHD1 KIF15 CAAP1 DYNC1I1 ELF5 MOB3C DECR1 EI24 BEST4 FCRL1 RAB40A PRDM8 CDK9 RDH12 STK40 MFAP5 NEUROD6 ZNF710 NWD1 ATP8B1 AMPH NDUFA8 FBXO36 IL24 NINJ1 MED9 COX7C EYA1 NAP1L4 HOXC8 ILK MAGEH1 FANCB VPS36 ANXA10 PSMB10 KREMEN1 GLYR1 PDE6H GPR160 TMEM68 ESRRG FAM13B PLA2G4F ITGA5 MRPL40 SOD2 H2AC17 PPP1R26 ADGRL2 DCTD DGLUCY CCDC80 ASCC2 RORB ARSD SPRY3 RAP1GAP UGGT2 RIMS2 SLC24A1 NEK1 MASP2 BLTP1 IL1R2 ENKD1 KRT4 CAMK2A RNASEL CLCN3 CPNE5 B3GALNT1 SFN LAD1 RHBDD1 KCNK12 SRPK1 LRRC18 C12orf43 LIMD2 EML4 B3GNT4 MDM4 POC5 MTMR9 ID1 FLRT1 HPCAL4 LOX KCNT1 CCDC125 GDNF SORCS2 CYB5R3 RNF112 COL13A1 GHSR MRM2 L1CAM DNAJC7 CD96 ACHE RAB34 CAPN5 H3C1 GALR2 FAM221B TMEM45A RBM11 ASPA C4BPA CEP250 AURKB SCLY THYN1 PSRC1 CRTC1 DUOXA1 WFS1 FAM181A PLEKHA7 BCL2A1 KLHL14 SLC38A6 FRMD8 EDF1 LRRC36 CD163 CD19 NUDT12 NWD2 POTEA KIAA0586 HES2 SAT2 GATD1 TRIM41 PIP5K1C EPM2AIP1 IL17RE S1PR4 CLTA KLF15 IFT74 ALDH3A2 LIMS1 KRABD2 CDKN3 PPIL3 ITM2B MED23 TLX2 CLIP3 PTGDS BCL11A ATRNL1 CLSPN GRM8 MT1H CCL8 SLC2A4RG MYO9A PTPRB HDHD2 DEFB108B B4GALNT1 BEST1 RRM2 WNT9B CDKL1 HRH1 OR1S1 IL10 VWA8 C15orf40 GYPA CCDC171 GRK4 ABCD2 CCL3 MSI1 LIG1 ATP5PD NLRX1 PARP4 SEMA3A CXCL9 GPC1 PARP3 C21orf58 DKK3 KIF2C PKM ACTG2 MFNG MTR WDR62 CLK4 MSR1 LRRC49 EFCAB3 SPAST HSPA1L LCE2D METRN CD177 PLN DDX19B CKAP2L SCML4 UBE2Q1 PLA2R1 HYAL1 HPS6 CSAG1 OTOP3 DUT TFB1M ZNHIT2 PRLH ALPK2 MXD4 AKAP7 AVPR1B AQP9 POLE3 MIMS2 AQP3 H3C8 HTRA3 FABP6 OR5I1 AMPD1 CHI3L2 FAM120B MTFR2 NRP2 GPRC5C CTSE ADD2 INKA1 PIGZ RPP25 FAM53B MARCO CDCA8 RBL1 NDRG1 KCNB1 CHMP2A CLNS1A GPR132 DNM1 ID3 INPP4A PDE8A PLEKHG2 RFX5 CCDC190 CD207 FTH1 DEFB132 MACF1 HAPLN3 GATAD1 ACO1 ACCS NDUFB7 NSG1 ZNF135 NRXN2 RALGPS1 BDNF EARS2 GATA2 H2BC11 ESPL1 BIRC7 S100A9 SGSM3 ZNF658 RPL27A NGF ZDHHC16 SAYSD1 IGFL2 SLC13A2 PIK3R2 GPR173 FAM3B TMTC1 FBXO22 ACAN RAB2B ASXL2 CES2 CALML5 ALPL MSANTD4 FCER1A PLXDC1 MPG LGI4 EXTL1 G3BP2 SCP2 PLXNA2 OXTR DOLK GSTK1 S100A2 SPRR2G ABCG2 PTN MCEMP1 CEACAM16 OR4K14 TNIK NAMPT RARRES1 THG1L NR2C1 RASSF6 JMJD4 CXCL1 FUT5 SLC13A4 HLA-DQB2 ZNF229 ZNF774 CD22 METTL25B PCDHGC5 GLE1 CLCF1 TMEM63A SULT2B1 DAB2IP NKAPD1 PJA2 ZZEF1 DCUN1D4 CFAP47 PDHA1 NLRC4 PLAA MAGEC2 HLCS LIPG ABL1 EGFL7 BAGE4 P2RY6 AURKA TNFSF13B AHRR ABCC4 SLC2A8 RBM24 SNRNP200 YBEY PCDHB13 PHYHD1 ACTC1 CEP128 IL6 ESRP1 FANK1 GUF1 KLHL26 GTF3C2 GFPT2 MAPDA CDH24 BDH2 CENPF ZNF497 CSF3R PRPF8 PSMB7 SLC17A8 H2BC18 TFCP2L1 LARP4B LPP FOXA1 ANKS1B EVC2 CD164L2 CDKL3 HACD3 H2BC13 SLC26A4 USP32 DUSP22 FOXQ1 RIC8A NKAPL EXOG SHC1 ADAM30 CEP72 ENTREP1 MRPS11 EFHD1 CCL21 POPDC1 HOXA2 ZNF792 ZNF385A MAP2K5 PFDN5 MIIP TRIM35 CAPRIN1 CYP2F1 BLOC1S3 PLRG1 SLC25A37 KIAA0753 SLC39A3 RANGRF ADGRF1 BCOR SGO1 KNL1 ACTRT3 CCR6 SLC2A14 TSACC SULT1A1 UBL3 HUS1B GEMIN8 BCAS3 WLS MRPL24 KLC1 EZH2 PQBP1 DDIT4L KCNJ8 ADAM12 HSPA2 ORC6 ELOF1 DELE1 POLR2E KRT23 FSTL5 CDKN2D LAMB4 NDFIP1 GRK7 CRYL1 MIA2 OR7C1 BAAT WDR89 HROB INPP1 PCDHA10 TNK1 NTSR2 LCOR B3GAT1 CDKN2C HCN3 FHOD1 SQLE KLK4 MSI2 KCNQ1 KRTAP4-8 B4GALT2 RIC3 MSRB2 HEBP2 NCAPG KCNF1 PEMT NDFIP2 COXFA4L3 MTFMT MTCL1 HIGD2A NMU OPRL1 MELK PCDHA12 DGAT2 OAF NDNF TPPP3 PEX14 NUDT2 PRC1 CDCA2 TFAP2A MAP3K20 DCHS1 SLC25A17 PAK6 RPRM SLFN11 NLRP11 FGFR4 FLT3 CHRM3 ROGDI MAPK12 ALDH4A1 TMCO4 PRAMEF1 CCDC78 KGD4 MTCH1 TONSL PPDPF OR4F15 ATP7B FNBP1L IFT140 RRAD GNB5 PPP2R3A FBXO16 ACP2 ART5 RCCD1 C5AR1 MRPL41 LST1 CLMB FGF16 CTSV HAPLN4 ORMDL2 MST1R CCL25 ZBTB18 SKAP1 RWDD4 DET1 FOXM1 FGF7 KISS1R ZNF417 SV2C CDCA5 PLEC ASPN NEK2 IGFBP4 SCAMP1 WFDC10B RB1CC1 TBC1D9B ABLIM1 PSEN2 ECRG4 PCED1B OR8K3 CENPA NDUFB10 GPRASP2 RUFY1 IL5RA SYT16 CCR10 CHRAC1 CORO6 ARHGAP30 RAPGEFL1 MME FBXO8 HSPA12A SLC26A6 ADGRG4 S100A3 PTPN7 REM1 KRABD4 RPGRIP1 AP1S1 ANKRD13B DHCR7 ARL6 NUF2 DUSP15 CENPN BBS12 CATSPERE LARGE2 IGSF1 AKIP1 PDIA5 LARGE1 SERPINA4 ZC4H2 TFEB ARFIP1 COPS7B BCLAF1 CXCL14 AASS ARRDC1 FBXO21 HSPB6 OLFML2B SUSD3 CD2BP2 NMRK1 RNPC3 RNASEH2C KREMEN2 NUSAP1 PIK3C2B GLIPR1L2 IFNE LIPF CCND2 ABAT FNDC1 AAK1 MT1G EDA ZSCAN20 CCNG1 DACT1 H2AC13 RGS9 CETN2 UST LINGO2 RGPD8 FDX1 ZNF662
Column: Table_1.xlsx-S4_Kaplan-Meier_result-GSE13507
Caption: of 22 types of immune cell in each sample in the TCGA-BLCA cohort ( **Table S6**)  The immune cells infiltration level  Click here for additional data file

Paper: PMC8634430
